Paper: PMC13579704
Gene lists read by software from the paper's tables and supplementary files (Rummagene). Names were converted to human gene symbols, whatever the organism studied; row order is not kept.

Column: v1.xml-Table_1-Gene
Genes (14): ABCA7 APOE APP BIN1 CD2AP CD33 CLU CR1 PICALM PSEN1 PSEN2 SORL1 TOMM40 TREM2
